Source: Rummagene, which extracts columns of genes from supplementary tables. Genes are given as human symbols even where the study used another organism, and not in the table's order.

Genes (5): ACTB CXCL8 IL10 IL6 KDR
Column: j-krcp-23-324.nxml-Table_1-Gene

Paper: PMC12245568
